Paper: PMC8401967
Source: Rummagene, which extracts columns of genes from supplementary tables. Genes are given as human symbols even where the study used another organism, and not in the table's order.

Column: pharmaceuticals-14-00756.nxml--Isolate_Code
Caption: thouarsii extract (2 to 16 µg/mL) was inspected, and the results are shown in **Table 2**  Relative gene expression (mean ± SD) for the tested K. pneumoniae isolates after treatment with C. thouarsii extract (2–16 µg/mL)K1K2K3K4K5K6K7K8K9
Genes (6): KRT3, KRT7, KRT1, KRT9, KRT5, KRT4
